Paper: PMC10199093
Source: Rummagene, which extracts columns of genes from supplementary tables. Genes are given as human symbols even where the study used another organism, and not in the table's order.

Column: 41467_2023_38581_MOESM4_ESM.xlsx-Suppl_Data_1-Gene_refGene
Caption: To elucidate ADAR**1**  Supplementary Data 1
Genes (368): BABAM1 L2HGDH UBA1 ZNF621 HEATR3 SDF4 CPNE1 EEF2K MRPL20 LRRC47 RBM5 GATC TTC38 WDR4 WDR6 SRP9 ZNF587 MRI1 CDK10 ARSD METTL25B ERO1A PVR AAK1 TMT1A TRAP1 ZC3H14 PIP4K2B ICMT FDPS POLR1E ZYG11B SGPP2 PPP1R12B HAUS2 CLMN SOD2 TRMT10B KIAA1143 ECHDC2 CYCS HEBP2 PATJ GNPNAT1 GAK PXMP4 HINT1 ZNF69 EXOSC2 MIS12 ECHS1 CHKA CEP89 DYNC1I2 ANKFY1 KRTCAP2 F11R ZNF500 RAB11FIP3 SSR3 PEX1 ARRDC1 DNM2 ZNF776 RAB2B NASP GINS1 PGPEP1 NMRAL1 DCAF16 RPS3A PSMB2 TMEM170A PRXL2A OGA CMC2 NDUFV3 NICN1 PIEZO1 GFPT1 APOOL ANKRD10 SNRPD3 AUH LETMD1 RABGEF1 RBSN XKR6 NBPF3 RINL PEDS1-UBE2V1 HNRNPL SLC17A5 GGCX ATG12 MPRIP SLC12A6 PFDN5 SQSTM1 SLC38A10 KIF1C MRTO4 PGAM5 ZSWIM7 GINM1 P4HB CRCP GYS1 SPRYD7 RPL30 ZNF440 HP1BP3 RANGAP1 H2AZ2 GSTT1 MPHOSPH8 MPST KLHL27 LIMA1 HAPSTR1 CPT1A NDE1 GNL3L MBOAT7 TEKTIP1 FAM20B TIPE1 ELAPOR1 NUP43 TRIM56 GLIPR1 MRNIP TAF8 RPL7L1 SLC35A3 SPC24 TRIM38 CEBPZOS MAVS LNPK SUN1 TFDP2 RHBDD3 FCF1 GTF2H3 STX2 GABPB2 RAD1 GAS2L3 TYK2 GNPTG CHTOP OGFOD3 TIMM23B CCAR1 RBM3 KXD1 RNPEP HYCC2 FHDC1 N4BP2L2 GLS CEP104 BCL2L13 PANK2 RGL3 CASP10 KCNE3 HSBP1L1 INIP HSPD1 LZTS2 APOL1 SCD SFI1 TMPO PLEKHA2 HERPUD1 CTSB ACER3 AMZ1 METTL16 ZNF431 EMP2 AP5B1 TRUB2 SULT1A1 CTSS NR2F6 APC2 SLC25A27 D2HGDH AZGP1 PSME3IP1 ESRRA SH3BP2 RASSF1 ACBD4 ZNF101 CENPN ITPA ACOT8 UXT PHF7 ICOSLG TMEM192 CLPX MVP YJU2B SOAT1 GATD1 TMEM41B CNPY2 AJUBA ANAPC5 PSMA5 ZNF320 NPLOC4 BACE2 EIF3D ALDH6A1 C1RL CBFA2T2 WDR90 DFFA ITGAE MTDH PHACTR4 PABPC1 NFATC2IP CFLAR RARS2 CTSA STEEP1 VMAC RPS9 RPL28 NBPF1 RHBDD2 SRP54 GON4L GPATCH2L ATM CLK1 NOM1 PRR11 CLN8 SELENON VHL QTRT1 RAB17 MRPS21 DMTF1 RNF114 MDM4 COQ4 DMAC2L HOOK3 PTGR1 TPM4 FDFT1 GET4 RAB11FIP4 PPIA LTBP3 RHOA NOL9 AHR DPH1 C22orf23 PEX26 SAMHD1 ZKSCAN1 ARPC2 TXNDC15 ZDHHC7 DAP3 INTS11 TMEM120B ATG14 PEBP1 MED18 KIF3A VPS53 DENND6A GK5 C15orf40 VPS41 NOCT WASHC2C DCTN2 SLC35F5 APOL6 PRKAR2A CCNYL1 SMPD4 POLR2J2 BCLAF3 GSR PEX13 UPF3A SULT1C2 PSMD12 SPRING1 NDUFC2 ANAPC16 ZNF639 SYNJ2BP CD46 ZNF83 PDP2 ACOT9 DCLRE1C SSH1 PML SLC35E2B NMNAT1 B3GAT3 RBM39 KIAA0930 DHFR VPS4A TRMT13 CENATAC MAGT1 UGGT1 ARPIN PRKCSH NCBP3 TEP1 ATAD3B AARS1 TIMM50 POLR1B NUP85 CNPY3-GNMT CLASRP BDH1 COPE ZNF432 TOP3A DNAJC24 RIGI PHAX FRMD8 SMYD4 CSAD MRPL30 POLR2J3 SUMF2 GNE COX18 SAMD5 RSL1D1 RBM14-RBM4 LZIC NEIL1 OPA3 CDC5L SYT11 RPSA CCT8 RBBP4 SPG7 RPS20 C11orf58 ZNF587B GFOD2
